Paper: PMC5317202
Gene lists read by software from the paper's tables and supplementary files (Rummagene). Names were converted to human gene symbols, whatever the organism studied; row order is not kept.

Column: v1.xml-Table_1-Symbol
Genes (11): BNIP3, CPT1B, NEFL, PMAIP1, SLC25A2, SLC25A21, SLC25A31, SLC25A4, SOD2, UCP1, UCP2

Column: v1.xml-Table_2-Symbol
Genes (88): ACTB, AIFM2, AIP, B2M, BAK1, BBC3, BCL2, BCL2L1, BID, BNIP3, CDKN2A, COX10, COX18, CPT1B, CPT2, DNM1L, FIS1, GAPDH, GRPEL1, HPRT1, HSP90AA1, HSPD1, IMMP1L, IMMP2L, LRPPRC, MFN1, MFN2, MIPEP, MPV17, MSTO1, MTX2, NEFL, OPA1, PMAIP1, RHOT1, RHOT2, RPLP0, SFN, SH3GLB1, SLC25A1, SLC25A10, SLC25A12, SLC25A13, SLC25A14, SLC25A15, SLC25A16, SLC25A17, SLC25A19, SLC25A2, SLC25A20, SLC25A21, SLC25A22, SLC25A23, SLC25A24, SLC25A25, SLC25A27, SLC25A3, SLC25A30, SLC25A31, SLC25A37, SLC25A4, SLC25A5, SOD1, SOD2, STARD3, TIMM10, TIMM10B, TIMM17A, TIMM17B, TIMM22, TIMM23, TIMM44, TIMM50, TIMM8A, TIMM8B, TIMM9, TOMM20, TOMM22, TOMM34, TOMM40, TOMM40L, TOMM70, TP53, TSPO, UCP1, UCP2, UCP3, UXT
